Paper: PMC2799439
Gene lists read by software from the paper's tables and supplementary files (Rummagene). Names were converted to human gene symbols, whatever the organism studied; row order is not kept.

Column: 1755-8794-2-67.nxml--Unnamed_1
Caption: of 15 DEGs and 2 non-DEGs [39], using the primer sets given in Table **4**  qPCR Primer SequencesName18s rRNAARRDC4AURKBAVENCDCA7DHRS2GAPDHHIST1H1CHIST1H2BDIRAK1MT1GMT1XNFKB1RGL1THBS1TYMSUNG
Genes (10): ARRDC4 IRAK1 CDCA7 H2BC5 MT1X TYMS MT1G UNG RGL1 DHRS2

Column: 1755-8794-2-67.nxml--Gene
Caption: of 15 DEGs and 2 non-DEGs [39], using the primer sets given in Table **4**  qPCR Primer SequencesName18s rRNAARRDC4AURKBAVENCDCA7DHRS2GAPDHHIST1H1CHIST1H2BDIRAK1MT1GMT1XNFKB1RGL1THBS1TYMSUNG
Genes (16): CDCA7 TYMS H2BC5 THBS1 DHRS2 MT1X ARRDC4 AURKB AVEN IRAK1 NFASC GAPDH RGL1 UNG MT1G H1-2
